Paper: PMC11263569
Gene lists read by software from the paper's tables and supplementary files (Rummagene). Names were converted to human gene symbols, whatever the organism studied; row order is not kept.

Column: 12276_2024_1244_MOESM1_ESM.pdf-5-Unnamed_0
Genes (34): KRT8 RACK1 SRSF1 SPTBN1 RPL26 RPL24 ATP5F1A ENO1 RPS8 TUBB4B EEF1A1 PLEC FLNA RPL4 SERPINH1 PKM HSPA8 RPS3 DYNC1H1 ACTB RPS3A TUBA1B RPL6 HSP90AB1 KRT18 MYL6 MYH10 RPL8 SPTAN1 VIM MYH9 SLC25A6 PRKDC RPS2
